Source: Rummagene, which extracts columns of genes from supplementary tables. Genes are given as human symbols even where the study used another organism, and not in the table's order.

Genes (111): ACACB, ADH1C, AGXT, AHCY, AKR1B1, ALAD, AMDHD1, ASL, ATOX1, ATP6V1B2, BDH2, CA2, CAPG, CBR1, CD53, CDA, CPPED1, CPSF6, CRYL1, CTH, CTSA, CTSS, CYP2B6, DDAH1, DNAJB9, DNM1L, DNPEP, EGFR, EHD3, EXOSC7, FABP5, FBL, FBP1, FBP2, FMO3, FTCD, GALE, GCHFR, GIMAP4, GLYCTK, GNMT, GOT1, GPHN, GPNMB, GRPEL1, HAAO, HAL, HEXB, HGD, HNMT, HNRNPAB, INF2, KIAA1217, KPNA1, LASP1, LGALS3, LGMN, MARCKSL1, MSN, MVP, NAPRT, NDRG2, NDUFA1, NDUFA12, NDUFA7, NDUFB11, NDUFB7, NDUFS1, NDUFS2, NDUFS8, NDUFV1, NDUFV2, NIPSNAP2, NMT1, NNMT, PC, PCBD1, PDHX, PHGDH, PHKA2, PHKB, PHKG2, PRDX6, PSAP, PTGR2, RAP2B, RBBP9, RGN, SERPINA3, SERPINA5, SERPING1, SH3BGRL3, SKP1, SLC25A3, SLCO1B1, SORD, SQOR, SRD5A3, SULT1A1, SULT1B1, SULT1E1, SURF4, TMSB10, UPB1, UROC1, USP47, VDAC2, VIL1, VSNL1, XYLB, YWHAH
Column: 12986_2020_453_MOESM1_ESM.docx-0-Table_S1_Differentially_expressed_proteins_in_PNALD_compared_to_control_1
Caption: A total of **1**  Additional file 1. Supplementary information: Supplementary tables and other bioinformation analysis (Annotation Enrichment Analysis, Different Proteins Analysis, Hierarchical Clustering Analysis, KEGG Analysis and, Network Analysis and Ingenuity Pathway Analysis) were listed in the file

Genes (27): ACACB, AGXT, BDH2, DDAH1, DNM1L, GLYCTK, GOT1, GRPEL1, LGALS3, NDUFA1, NDUFA12, NDUFA7, NDUFB11, NDUFB7, NDUFS1, NDUFS2, NDUFS8, NDUFV1, NDUFV2, NMT1, PC, PDHX, PSAP, SLC25A3, SORD, VDAC2, YWHAH
Column: 12986_2020_453_MOESM1_ESM.docx-1-Table_S2_Mitochondrial_and_mitochondrial-related_differentially_expressed_proteins_1

Genes (32): ACACB, ADH1C, AGXT, AKR1B1, ATP6V1B2, CBR1, CRYL1, FBP1, FBP2, GALE, GLYCTK, GOT1, GPHN, NDUFA1, NDUFA12, NDUFA7, NDUFB11, NDUFB7, NDUFS1, NDUFS2, NDUFS8, NDUFV1, NDUFV2, PC, PCBD1, PHGDH, PHKA2, PHKB, PHKG2, RGN, SORD, XYLB
Column: 12986_2020_453_MOESM1_ESM.docx-2-Table_S3_Glycolipid_metabolisms_associated_differentially_expressed_proteins_1

Genes (21): ACACB, AMDHD1, ASL, CDA, CPSF6, CTH, CTSA, CTSS, DDAH1, DNM1L, FBP1, FTCD, GNMT, GPNMB, HAL, HGD, HNMT, LGMN, PCBD1, RAP2B, UROC1
Column: 12986_2020_453_MOESM1_ESM.docx-3-Table_S4_Amino_acid_metabolisms_associated_differentially_expressed_proteins_1

Paper: PMC7268697
